Paper: PMC4906898
Gene lists read by software from the paper's tables and supplementary files (Rummagene). Names were converted to human gene symbols, whatever the organism studied; row order is not kept.

Column: ol-12-01-0495.nxml--Unnamed_1
Caption: result, a total of 22 genes were obtained, which were all highly-expressed in HCC (**Table III**)  Differentially-expressed genes with high degrees from the three sub-networks of DENGeneCDKN3KIF14ASPME2F8PRC1HMMRSKA1ECT2TTKCCNA2BUB1BNCAPGDLGAP5MELKUBE2CNUF2KIF4ACCNB1CCNB2PBKTOP2AKIAA0101
Genes (22): E2F8, CCNB2, SKA1, CCNA2, HMMR, KIF14, PRC1, TTK, BUB1B, MELK, ECT2, PBK, NCAPG, NUF2, TOP2A, CCNB1, PCLAF, UBE2C, KIF4A, CDKN3, DLGAP5, ASPM
